Paper: PMC13627809
Gene lists read by software from the paper's tables and supplementary files (Rummagene). Names were converted to human gene symbols, whatever the organism studied; row order is not kept.

Column: v1.xml-Table_1-Gene
Genes (13): AQP9, CCL4, CXCR2, FCRL6, FGFBP2, FPR2, GNLY, GZMA, GZMB, NKG7, PILRB, QPCT, SULT1A1

Column: mmc1.xlsx-S4_-_DGE_Linear_Model-Unnamed_1
Genes (44): AQP9, CCDC167, CCL4, CD3D, CEACAM4, CXCR2, DAZAP2, DCXR, FPR2, GLUL, GNLY, GRN, GZMA, GZMB, H3-3B, HCST, HRH2, HSPA8, IGSF6, METAP2, MICOS13, MNDA, MT2A, NAA38, NDUFB11, PAIP2, PLAC8, PLAUR, POLR2L, QPCT, RGL4, RPL13A, RPL36, RPS19, SRGN, SSR4, ST3GAL6, SULT1A1, SYF2, TDP2, TMEM59, TMSB10, TNFRSF10C, VMP1

Column: mmc1.xlsx-S5_-_DGE_Cubic_Model-Unnamed_1
Genes (13): CCL4, CLIC3, CST7, FCRL6, FGFBP2, FTL, GNLY, GZMA, GZMB, HOPX, MRPL22, NKG7, PILRB

Column: mmc1.xlsx-S7_-_TFEA_Results-Unnamed_1
Genes (1610): ADNP, ADNP2, AEBP1, AEBP2, AHCTF1, AHDC1, AHR, AHRR, AIRE, AKAP8, AKAP8L, AKNA, ALX1, ALX3, ALX4, ANHX, ANKZF1, AR, ARGFX, ARHGAP35, ARID2, ARID3A, ARID3B, ARID3C, ARID5A, ARID5B, ARNT, ARNT2, ARX, ASCL1, ASCL2, ASCL3, ASCL4, ASCL5, ASH1L, ATF1, ATF2, ATF3, ATF4, ATF5, ATF6, ATF6B, ATF7, ATMIN, ATOH1, ATOH7, ATOH8, BACH1, BACH2, BARHL1, BARHL2, BARX1, BARX2, BATF, BATF2, BATF3, BAZ2A, BAZ2B, BBX, BCL11A, BCL11B, BCL6, BCL6B, BHLHA15, BHLHA9, BHLHE22, BHLHE23, BHLHE40, BHLHE41, BMAL1, BMAL2, BNC1, BNC2, BPTF, BRF2, BSX, CAMTA1, CAMTA2, CARF, CASZ1, CBLL2, CBX2, CC2D1A, CCDC17, CDC5L, CDX1, CDX2, CDX4, CEBPA, CEBPB, CEBPD, CEBPE, CEBPG, CEBPZ, CENPA, CENPB, CENPS, CENPT, CENPX, CGGBP1, CHAMP1, CHCHD3, CIC, CLOCK, CPEB1, CPXCR1, CREB1, CREB3, CREB3L1, CREB3L2, CREB3L3, CREB3L4, CREB5, CREBL2, CREBZF, CREM, CRX, CSRNP1, CSRNP2, CSRNP3, CTCF, CTCFL, CUX1, CUX2, CXXC1, CXXC4, CXXC5, DACH1, DACH2, DBP, DBX1, DBX2, DDIT3, DEAF1, DLX1, DLX2, DLX3, DLX4, DLX5, DLX6, DMBX1, DMRT1, DMRT2, DMRT3, DMRTA1, DMRTA2, DMRTB1, DMRTC2, DMTF1, DNMT1, DNTTIP1, DOT1L, DPF1, DPF3, DPRX, DR1, DRAP1, DRGX, DUX4, DUXA, DZIP1, E2F1, E2F2, E2F3, E2F4, E2F5, E2F6, E2F7, E2F8, E4F1, EBF1, EBF2, EBF3, EBF4, EEA1, EGR1, EGR2, EGR3, EGR4, EHF, ELF1, ELF2, ELF3, ELF4, ELF5, ELK1, ELK3, ELK4, EMX1, EMX2, EN1, EN2, EOMES, EPAS1, ERF, ERG, ESR1, ESR2, ESRRA, ESRRB, ESRRG, ESX1, ETS1, ETS2, ETV1, ETV2, ETV3, ETV3L, ETV4, ETV5, ETV6, ETV7, EVX1, EVX2, FAM170A, FBXL19, FERD3L, FEV, FEZF1, FEZF2, FIGLA, FIZ1, FLI1, FLYWCH1, FOS, FOSB, FOSL1, FOSL2, FOXA1, FOXA2, FOXA3, FOXB1, FOXB2, FOXC1, FOXC2, FOXD1, FOXD2, FOXD3, FOXD4, FOXD4L1, FOXD4L3, FOXD4L4, FOXD4L5, FOXD4L6, FOXE1, FOXE3, FOXF1, FOXF2, FOXG1, FOXH1, FOXI1, FOXI2, FOXI3, FOXJ1, FOXJ2, FOXJ3, FOXK1, FOXK2, FOXL1, FOXL2, FOXM1, FOXN1, FOXN2, FOXN3, FOXN4, FOXO1, FOXO3, FOXO4, FOXO6, FOXP1, FOXP2, FOXP3, FOXP4, FOXQ1, FOXR1, FOXR2, FOXS1, GABPA, GATA1, GATA2, GATA3, GATA4, GATA5, GATA6, GATAD2A, GATAD2B, GBX1, GBX2, GCM1, GCM2, GFI1, GFI1B, GLI1, GLI2, GLI3, GLI4, GLIS1, GLIS2, GLIS3, GLMP, GLYR1, GMEB1, GMEB2, GPBP1, GPBP1L1, GRHL1, GRHL2, GRHL3, GSC, GSC2, GSX1, GSX2, GTF2B, GTF2I, GTF2IRD1, GTF2IRD2, GTF2IRD2B, GTF3A, GZF1, HAND1, HAND2, HBP1, HDX, HELT, HES1, HES2, HES3, HES4, HES5, HES6, HES7, HESX1, HEY1, HEY2, HEYL, HHEX, HIC1, HIC2, HIF1A, HIF3A, HINFP, HIVEP1, HIVEP2, HIVEP3, HLF, HLX, HMBOX1, HMG20A, HMG20B, HMGA1, HMGA2, HMGN3, HMX1, HMX2, HMX3, HNF1A, HNF1B, HNF4A, HNF4G, HOMEZ, HOXA1, HOXA10, HOXA11, HOXA13, HOXA2, HOXA3, HOXA4, HOXA5, HOXA6, HOXA7, HOXA9, HOXB1, HOXB13, HOXB2, HOXB3, HOXB4, HOXB5, HOXB6, HOXB7, HOXB8, HOXB9, HOXC10, HOXC11, HOXC12, HOXC13, HOXC4, HOXC5, HOXC6, HOXC8, HOXC9, HOXD1, HOXD10, HOXD11, HOXD12, HOXD13, HOXD3, HOXD4, HOXD8, HOXD9, HSF1, HSF2, HSF4, HSF5, HSFX1, HSFX2, HSFY1, HSFY2, IKZF1, IKZF2, IKZF3, IKZF4, IKZF5, INSM1, INSM2, IRF1, IRF2, IRF3, IRF4, IRF5, IRF6, IRF7, IRF8, IRF9, IRX1, IRX2, IRX3, IRX4, IRX5, IRX6, ISL1, ISL2, ISX, JAZF1, JDP2, JRK, JRKL, JUN, JUNB, JUND, KAT7, KCMF1, KCNIP3, KDM2A, KDM2B, KDM5B, KIN, KLF1, KLF10, KLF11, KLF12, KLF13, KLF14, KLF15, KLF16, KLF17, KLF2, KLF3, KLF4, KLF5, KLF6, KLF7, KLF8, KLF9, KMT2A, KMT2B, L3MBTL1, L3MBTL3, L3MBTL4, LBX1, LBX2, LCOR, LCORL, LEF1, LEUTX, LHX1, LHX2, LHX3, LHX4, LHX5, LHX6, LHX8, LHX9, LIN28A, LIN28B, LIN54, LMX1A, LMX1B, LTF, LYL1, MAF, MAFA, MAFB, MAFF, MAFG, MAFK, MAX, MAZ, MBD1, MBD2, MBD3, MBD4, MBD6, MBNL2, MECOM, MECP2, MEF2A, MEF2B, MEF2C, MEF2D, MEIS1, MEIS2, MEIS3, MEOX1, MEOX2, MESP1, MESP2, MGA, MITF, MIXL1, MKX, MLX, MLXIP, MLXIPL, MNT, MNX1, MSANTD1, MSANTD3, MSANTD4, MSC, MSGN1, MSX1, MSX2, MTERF1, MTERF2, MTERF3, MTERF4, MTF1, MTF2, MXD1, MXD3, MXD4, MXI1, MYB, MYBL1, MYBL2, MYC, MYCL, MYCN, MYF5, MYF6, MYNN, MYOD1, MYOG, MYPOP, MYRF, MYRFL, MYSM1, MYT1, MYT1L, MZF1, NACC2, NAIF1, NANOG, NANOGNB, NANOGP8, NCOA1, NCOA2, NCOA3, NEUROD1, NEUROD2, NEUROD4, NEUROD6, NEUROG1, NEUROG2, NEUROG3, NFAT5, NFATC1, NFATC2, NFATC3, NFATC4, NFE2, NFE2L1, NFE2L2, NFE2L3, NFIA, NFIB, NFIC, NFIL3, NFIX, NFKB1, NFKB2, NFX1, NFXL1, NFYA, NFYB, NFYC, NHLH1, NHLH2, NKRF, NME2, NOBOX, NOTO, NPAS1, NPAS2, NPAS3, NPAS4, NR0B1, NR1D1, NR1D2, NR1H2, NR1H3, NR1H4, NR1I2, NR1I3, NR2C1, NR2C2, NR2E1, NR2E3, NR2F1, NR2F2, NR2F6, NR3C1, NR3C2, NR4A1, NR4A2, NR4A3, NR5A1, NR5A2, NR6A1, NRF1, NRL, OLIG1, OLIG2, OLIG3, ONECUT1, ONECUT2, ONECUT3, OSR1, OSR2, OTP, OTX1, OTX2, OVOL1, OVOL2, OVOL3, PA2G4, PATZ1, PAX1, PAX2, PAX3, PAX4, PAX5, PAX6, PAX7, PAX8, PAX9, PBX1, PBX2, PBX3, PBX4, PCGF2, PCGF6, PDX1, PEG3, PGR, PHF1, PHF20, PHF21A, PHOX2A, PHOX2B, PIN1, PITX1, PITX2, PITX3, PKNOX1, PKNOX2, PLAG1, PLAGL1, PLAGL2, PLSCR1, POGK, POU1F1, POU2AF1, POU2F1, POU2F2, POU2F3, POU3F1, POU3F2, POU3F3, POU3F4, POU4F1, POU4F2, POU4F3, POU5F1, POU5F1B, POU5F2, POU6F1, POU6F2, PPARA, PPARD, PPARG, PRDM1, PRDM10, PRDM12, PRDM13, PRDM14, PRDM15, PRDM16, PRDM2, PRDM4, PRDM5, PRDM6, PRDM8, PRDM9, PREB, PRMT3, PROP1, PROX1, PROX2, PRR12, PRRX1, PRRX2, PTF1A, PURA, PURB, PURG, RAG1, RARA, RARB, RARG, RAX, RAX2, RBAK, RBCK1, RBPJ, RBPJL, RBSN, REL, RELA, RELB, REPIN1, REST, REXO4, RFX1, RFX2, RFX3, RFX4, RFX5, RFX6, RFX7, RFX8, RHOXF1, RHOXF2, RHOXF2B, RLF, RORA, RORB, RORC, RREB1, RUNX1, RUNX2, RUNX3, RXRA, RXRB, RXRG, SAFB, SAFB2, SALL1, SALL2, SALL3, SALL4, SATB1, SATB2, SCAND3, SCMH1, SCML4, SCRT1, SCRT2, SCX, SEBOX, SETBP1, SETDB1, SETDB2, SGSM2, SHOX, SHOX2, SIM1, SIM2, SIX1, SIX2, SIX3, SIX4, SIX5, SIX6, SKI, SKIL, SKOR1, SKOR2, SLC2A4RG, SMAD1, SMAD3, SMAD4, SMAD5, SMAD9, SMYD3, SNAI1, SNAI2, SNAI3, SNAPC2, SNAPC4, SNAPC5, SOHLH1, SOHLH2, SON, SOX1, SOX10, SOX11, SOX12, SOX13, SOX14, SOX15, SOX17, SOX18, SOX2, SOX21, SOX3, SOX30, SOX4, SOX5, SOX6, SOX7, SOX8, SOX9, SP1, SP100, SP110, SP140, SP140L, SP2, SP3, SP4, SP5, SP6, SP7, SP8, SP9, SPDEF, SPEN, SPI1, SPIB, SPIC, SPZ1, SRCAP, SREBF1, SREBF2, SRF, SRY, ST18, STAT1, STAT2, STAT3, STAT4, STAT5A, STAT5B, STAT6, TAL1, TAL2, TBP, TBPL1, TBPL2, TBR1, TBX1, TBX10, TBX15, TBX18, TBX19, TBX2, TBX20, TBX21, TBX22, TBX3, TBX4, TBX5, TBX6, TBXT, TCF12, TCF15, TCF20, TCF21, TCF23, TCF24, TCF3, TCF4, TCF7, TCF7L1, TCF7L2, TCFL5, TEAD1, TEAD2, TEAD3, TEAD4, TEF, TERB1, TERF1, TERF2, TET1, TET2, TET3, TF, TFAP2A, TFAP2B, TFAP2C, TFAP2D, TFAP2E, TFAP4, TFCP2, TFCP2L1, TFDP1, TFDP2, TFDP3, TFE3, TFEB, TFEC, TGIF1, TGIF2, TGIF2LX, TGIF2LY, THAP1, THAP10, THAP11, THAP12, THAP2, THAP3, THAP4, THAP5, THAP6, THAP7, THAP8, THAP9, THRA, THRB, THYN1, TIGD1, TIGD2, TIGD3, TIGD4, TIGD5, TIGD6, TIGD7, TLX1, TLX2, TLX3, TMF1, TOPORS, TP53, TP63, TP73, TPRX1, TRAFD1, TRERF1, TRPS1, TSC22D1, TSHZ1, TSHZ2, TSHZ3, TTF1, TWIST1, TWIST2, UBP1, UNCX, USF1, USF2, USF3, VAX1, VAX2, VDR, VENTX, VEZF1, VSX1, VSX2, WIZ, WT1, XBP1, XPA, YBX1, YBX2, YBX3, YY1, YY2, ZBED1, ZBED11, ZBED2, ZBED3, ZBED4, ZBED5, ZBED6, ZBTB1, ZBTB10, ZBTB11, ZBTB12, ZBTB14, ZBTB16, ZBTB17, ZBTB18, ZBTB2, ZBTB20, ZBTB21, ZBTB22, ZBTB24, ZBTB25, ZBTB26, ZBTB3, ZBTB32, ZBTB33, ZBTB34, ZBTB35, ZBTB37, ZBTB38, ZBTB39, ZBTB4, ZBTB40, ZBTB41, ZBTB42, ZBTB43, ZBTB44, ZBTB45, ZBTB46, ZBTB47, ZBTB48, ZBTB49, ZBTB5, ZBTB6, ZBTB7A, ZBTB7B, ZBTB7C, ZBTB8A, ZBTB8B, ZBTB9, ZC3H8, ZEB1, ZEB2, ZFAT, ZFHX2, ZFHX3, ZFHX4, ZFP1, ZFP14, ZFP2, ZFP28, ZFP3, ZFP30, ZFP37, ZFP41, ZFP42, ZFP57, ZFP62, ZFP64, ZFP69, ZFP69B, ZFP82, ZFP90, ZFP91, ZFP92, ZFPM1, ZFPM2, ZFX, ZFY, ZGLP1, ZGPAT, ZHX1, ZHX2, ZHX3, ZIC1, ZIC2, ZIC3, ZIC4, ZIC5, ZIK1, ZIM2, ZIM3, ZKSCAN1, ZKSCAN2, ZKSCAN3, ZKSCAN4, ZKSCAN5, ZKSCAN7, ZKSCAN8, ZMAT1, ZMAT4, ZNF10, ZNF100, ZNF101, ZNF107, ZNF112, ZNF114, ZNF117, ZNF12, ZNF121, ZNF124, ZNF132, ZNF133, ZNF134, ZNF135, ZNF136, ZNF138, ZNF14, ZNF140, ZNF141, ZNF142, ZNF143, ZNF146, ZNF148, ZNF154, ZNF155, ZNF157, ZNF16, ZNF160, ZNF165, ZNF169, ZNF17, ZNF174, ZNF175, ZNF177, ZNF18, ZNF180, ZNF181, ZNF182, ZNF184, ZNF189, ZNF19, ZNF195, ZNF197, ZNF2, ZNF20, ZNF200, ZNF202, ZNF205, ZNF207, ZNF208, ZNF211, ZNF212, ZNF213, ZNF214, ZNF215, ZNF217, ZNF219, ZNF22, ZNF221, ZNF222, ZNF223, ZNF224, ZNF225, ZNF226, ZNF227, ZNF229, ZNF23, ZNF230, ZNF232, ZNF233, ZNF234, ZNF235, ZNF236, ZNF239, ZNF24, ZNF248, ZNF25, ZNF250, ZNF251, ZNF253, ZNF254, ZNF256, ZNF257, ZNF26, ZNF260, ZNF263, ZNF264, ZNF266, ZNF267, ZNF268, ZNF273, ZNF274, ZNF275, ZNF276, ZNF277, ZNF28, ZNF280A, ZNF280B, ZNF280C, ZNF280D, ZNF281, ZNF282, ZNF283, ZNF284, ZNF285, ZNF286A, ZNF287, ZNF292, ZNF296, ZNF3, ZNF30, ZNF300, ZNF302, ZNF304, ZNF311, ZNF316, ZNF317, ZNF318, ZNF319, ZNF32, ZNF320, ZNF322, ZNF324, ZNF324B, ZNF326, ZNF329, ZNF331, ZNF333, ZNF334, ZNF335, ZNF337, ZNF33A, ZNF33B, ZNF34, ZNF341, ZNF343, ZNF345, ZNF346, ZNF347, ZNF35, ZNF350, ZNF354A, ZNF354B, ZNF354C, ZNF358, ZNF362, ZNF365, ZNF366, ZNF367, ZNF37A, ZNF382, ZNF383, ZNF384, ZNF385A, ZNF385B, ZNF385C, ZNF385D, ZNF391, ZNF394, ZNF395, ZNF396, ZNF397, ZNF398, ZNF404, ZNF407, ZNF408, ZNF41, ZNF410, ZNF414, ZNF415, ZNF416, ZNF417, ZNF418, ZNF419, ZNF420, ZNF423, ZNF425, ZNF426, ZNF428, ZNF429, ZNF43, ZNF430, ZNF431, ZNF432, ZNF433, ZNF436, ZNF438, ZNF439, ZNF44, ZNF440, ZNF441, ZNF442, ZNF443, ZNF444, ZNF445, ZNF446, ZNF449, ZNF45, ZNF451, ZNF454, ZNF460, ZNF461, ZNF462, ZNF467, ZNF468, ZNF469, ZNF470, ZNF471, ZNF473, ZNF474, ZNF479, ZNF48, ZNF480, ZNF483, ZNF484, ZNF485, ZNF486, ZNF487, ZNF488, ZNF490, ZNF491, ZNF492, ZNF493, ZNF496, ZNF497, ZNF500, ZNF501, ZNF502, ZNF503, ZNF506, ZNF507, ZNF510, ZNF511, ZNF512, ZNF512B, ZNF513, ZNF514, ZNF516, ZNF517, ZNF518A, ZNF518B, ZNF519, ZNF521, ZNF524, ZNF525, ZNF526, ZNF527, ZNF528, ZNF529, ZNF530, ZNF532, ZNF534, ZNF536, ZNF540, ZNF541, ZNF543, ZNF544, ZNF546, ZNF547, ZNF548, ZNF549, ZNF550, ZNF551, ZNF552, ZNF554, ZNF555, ZNF556, ZNF557, ZNF558, ZNF559, ZNF560, ZNF561, ZNF562, ZNF563, ZNF564, ZNF565, ZNF566, ZNF567, ZNF568, ZNF569, ZNF57, ZNF570, ZNF571, ZNF572, ZNF573, ZNF574, ZNF575, ZNF576, ZNF577, ZNF578, ZNF579, ZNF580, ZNF581, ZNF582, ZNF583, ZNF584, ZNF585A, ZNF585B, ZNF586, ZNF587, ZNF587B, ZNF589, ZNF592, ZNF594, ZNF595, ZNF596, ZNF597, ZNF598, ZNF599, ZNF600, ZNF605, ZNF606, ZNF607, ZNF608, ZNF609, ZNF610, ZNF611, ZNF613, ZNF614, ZNF615, ZNF616, ZNF618, ZNF619, ZNF620, ZNF621, ZNF623, ZNF624, ZNF625, ZNF626, ZNF627, ZNF628, ZNF629, ZNF630, ZNF639, ZNF641, ZNF644, ZNF646, ZNF648, ZNF649, ZNF652, ZNF653, ZNF654, ZNF655, ZNF658, ZNF66, ZNF660, ZNF662, ZNF664, ZNF665, ZNF667, ZNF668, ZNF669, ZNF670, ZNF671, ZNF672, ZNF674, ZNF675, ZNF676, ZNF677, ZNF678, ZNF679, ZNF680, ZNF681, ZNF682, ZNF683, ZNF684, ZNF687, ZNF688, ZNF689, ZNF69, ZNF691, ZNF692, ZNF695, ZNF696, ZNF697, ZNF699, ZNF7, ZNF70, ZNF700, ZNF701, ZNF703, ZNF704, ZNF705A, ZNF705B, ZNF705D, ZNF705G, ZNF706, ZNF707, ZNF708, ZNF709, ZNF71, ZNF710, ZNF711, ZNF713, ZNF714, ZNF716, ZNF717, ZNF718, ZNF721, ZNF724, ZNF726, ZNF727, ZNF728, ZNF729, ZNF730, ZNF732, ZNF735, ZNF736, ZNF737, ZNF74, ZNF740, ZNF746, ZNF747, ZNF749, ZNF750, ZNF75A, ZNF75D, ZNF76, ZNF761, ZNF763, ZNF764, ZNF765, ZNF766, ZNF768, ZNF77, ZNF770, ZNF771, ZNF772, ZNF773, ZNF774, ZNF775, ZNF776, ZNF777, ZNF778, ZNF780A, ZNF780B, ZNF782, ZNF783, ZNF784, ZNF785, ZNF786, ZNF787, ZNF789, ZNF79, ZNF790, ZNF791, ZNF792, ZNF793, ZNF799, ZNF8, ZNF80, ZNF800, ZNF804A, ZNF804B, ZNF805, ZNF808, ZNF81, ZNF813, ZNF814, ZNF816, ZNF821, ZNF823, ZNF827, ZNF829, ZNF83, ZNF830, ZNF831, ZNF835, ZNF836, ZNF837, ZNF84, ZNF841, ZNF843, ZNF844, ZNF845, ZNF846, ZNF85, ZNF850, ZNF852, ZNF853, ZNF860, ZNF865, ZNF875, ZNF878, ZNF879, ZNF880, ZNF883, ZNF888, ZNF891, ZNF90, ZNF91, ZNF92, ZNF93, ZNF98, ZNF99, ZSCAN1, ZSCAN10, ZSCAN12, ZSCAN16, ZSCAN18, ZSCAN2, ZSCAN20, ZSCAN21, ZSCAN22, ZSCAN23, ZSCAN25, ZSCAN26, ZSCAN29, ZSCAN30, ZSCAN31, ZSCAN32, ZSCAN4, ZSCAN5A, ZSCAN5B, ZSCAN5C, ZSCAN9, ZUP1, ZXDA, ZXDB, ZXDC, ZZZ3
